Source: Rummagene, which extracts columns of genes from supplementary tables. Genes are given as human symbols even where the study used another organism, and not in the table's order.

Genes (8): NPAS3, ZFP57, SPAG11B, SDK1, PIWIL1, LGR6, KCNC1, LHX6
Column: main.nxml--Genes
Caption: 397 hypermethylated regions and 160 hypomethylated regions. The top 20 DMRs are shown in **Table 3**  Top 20 differentially methylated regions (DMRs)PPP1R11;RNF39ZFP57SDHAP3;LOC728613KCNC1SPAG11BCIDEB;LTB4R2;LTB4RPIWIL1LHX6NPAS3LGR6SDK1SLC26A11;RNF213

Genes (127): NF1, KDM1A, NDUFAF3, ARL6IP5, MAP2K2, PTP4A3, HCST, B3GNT6, MAP3K8, TNF, VPS36, PRKACA, COL5A1, HNF4A, NID1, PSEN2, MDFI, RAET1G, IRGM, CIITA, SMARCA4, ALKBH5, FTO, REN, PTN, RASSF1, VHL, F2RL1, TNS4, FDFT1, ARHGAP21, ESR1, FOXQ1, VPS25, RFX5, AGT, MT-ND1, FSHB, RNF43, BMPR1A, CCAR2, PACS2, IFT57, PDGFRB, ZNF217, NUP62, CFI, BAMBI, FKBP4, IL2, YBX2, ARSB, PNLDC1, NOTCH2, WBP2, NLRC5, SPDEF, CSF3, USP9Y, IL6, NLRP12, TBC1D16, TTC7A, ELANE, JUND, GAK, ERVW-1, MYB, CCND1, GNRHR, RHOB, SNURF, EIF4E2, SYP, MRTFA, BRINP1, MRTFB, CFD, SHH, IDH2, PACSIN2, CBX5, MIA, DEGS1, FCHSD2, FN1, TGFA, CAMKK1, ADH5, DMD, MCOLN1, HGS, CHMP6, CREB3L1, ST8SIA1, FBLIM1, TAC1, SREBF2, BCAN, MICA, RAET1E, BRD2, FITM2, LASP1NB, MT-CO1, CEBPD, IDO1, RAF1, DBI, SMURF2, SCX, SP1, BTK, GNAS, CD177, WASHC1, ETS2, ARAP1, CHCHD10, MEOX1, CAP1, NANOG, TEAD4, ZNF106, EGF, SERPINA3, TENM1
Column: mmc4.xls-Sheet0-2000-2021_QIAGEN_All_rights_reserved
Caption: Supplementary data 4

Genes (1522): NKAIN1, ADGRA1, FILIP1, TAF7, ROCK1, PHF12, IGSF9B, TRIM71, OR4P4, RASAL1, FBXL16, PRDM8, CLCA1, SLCO5A1, DERL1, TCF7L1, MCM9, CYREN, HLX, OR4C11, ZPLD1, PLEK2, CLDN3, TAF3, NSUN3, EED, ATF7IP, SPAG1, CASP7, HLA-DQB2, NSG1, GMDS, LRRC32, CYP4F12, BICD2, TRIM27, CRTAC1, ADGRD1, RBFOX1, TNFRSF1B, MFSD2B, NIPA2, PDGFRL, RAB37, OR1F1, FAM149A, ERBB4, AQP12A, CACNG8, DGKI, TNPO1, PDGFB, ALS2CL, OPRK1, KIF24, EGFR, PTGR3, HNRNPF, ZNF664-RFLNA, GAS7, LYZL1, HECW1, SEC61G, SOD3, SGCD, PPM1B, NLRP12, DSC3, MYOM2, USP18, R3HCC1L, ZCCHC14, METTL27, RNF157, FBRSL1, USP54, NCAPD2, PREX1, CCDC197, CBLC, TDRD9, DDC, PLCXD3, TREML4, DNAJB5, BTBD8, NEFM, MME, PTN, HTR2A, ST8SIA5, ANKMY1, SLC22A15, SCN10A, TSHZ2, TUBB8, GLI2, CDK6, LUZP1, HHIPL1, SYT2, CD2AP, RAPGEF3, BNIP3, JAM3, ARHGAP35, ZAN, TRAPPC9, TARP, POU6F2, KRT82, ATXN2, PRP4K, ROBO3, CRYAA, PARP12, COQ3, HELT, CFAP58, ARHGAP24, SIRAL2, RAB27A, EYA2, PTPN1, CR1L, PRRX1, MYT1, DYNC1I2, CA5A, KCNT1, ASIC2, NLE1, DOK7, ENTPD8, ZMIZ1, FOXD4, NUP214, PRR23B, SCGB3A1, MRPL21, DROSHA, CRISP2, ADCYAP1R1, BAIAP2L1, GNG7, GPAT3, MTHFR, OR4C6, SLC35F3, KRTAP5-10, PIEZO1, PCNX1, STON2, SYNDIG1L, CACNA2D4, GRIK1, LYPD5, BLK, NOS2, SNRNP27, PDLIM4, ANGPT1, CPT1C, PLAC8, GLT1D1, LAP3, RSPO2, C1orf174, SCRT1, RASGEF1C, HSPA1B, SLC29A4, SMPD3, CNST, ADAMTS2, CYFIP1, ARHGAP22, MYO7A, TRPA1, GRIA4, MCF2L2, TESPA1, RPS6KA2, SLC9A4, ADAM23, SSUH2, GNA12, CROCC, B3GNT6, C10orf67, RHBDF2, NMI, IRGM, NETO1, SPAG11B, HOXC4, CHCHD6, SH2B2, KIF1A, ACTC1, MDN1, P3H2, LMTK3, DRD4, OSBP2, JMJD1C, PRSS3, ICOS, MEFV, USP31, RXRG, ELL2, TMTC4, ANO3, LOX, SPRED3, TRIB3, MPP2, LAT2, FOXN2, C1orf159, HDC, KCNN3, CNTNAP3, BCHE, TAF1C, FAM20C, ZNF696, USH2A, HERC2, EGFLAM, TRAPPC12, MEOX1, CDC7, WDR4, TCERG1L, NUP160, CTNNA2, SUN1, EGLN1, DENND1A, C3orf18, TTLL11, KCNQ2, SLC25A24, GMNN, TMEM100, XXYLT1, INSM2, DNAH5, OR6C4, KRT78, EBF4, FAM135B, CLCNKB, ZBTB26, MKNK2, MEIS3, SPSB4, MYH15, ADAMTS17, CCDC85A, C12orf56, POU4F2, PRDM13, EXOC3L4, ACOT11, SIM1, TINAGL1, ZNF875, PRICKLE2, MEIS2, EPSTI1, TAP2, SLC27A1, ATP5MC1, ZNF471, EPS8L1, MAGI1, SDR42E1, LAMP3, STRIP2, SCGB2A2, GLIS3, HLA-B, LHX6, NOM1, COL18A1, WRNIP1, OPRM1, PPFIA4, SNAP47, ZNF423, GFI1, KLHL42, LAMP5, CYP39A1, SH3RF2, TMEM63B, PODXL2, ZFHX3, TTC28, NAV2, FMN2, RCC1, OR10H1, HTATIP2, KBTBD7, TMC3, CDC40, EVX1, GLIPR2, PRKCE, FERMT1, ROR2, FUCA1, MIA3, LRBA, THSD7A, CBLB, DHRS7C, PROK2, C2orf76, CLSTN2, CCDC102A, PRDM7, RPH3AL, TCF7L2, GABRB3, CNBD1, CLCN3, SLC43A2, FAM163A, MAP2, ANPEP, TENM2, MCC, OR7D4, PRKAG2, MBP, PCDHA1, AGAP1, ZSWIM4, TNFAIP2, MS4A3, PLCZ1, ZNF728, ANKRD18B, ITGB1BP1, ECE1, LMO1, SH2B1, ANKS1B, SENP7, RIOK2, VIPR2, PLPPR4, MDGA1, SFRP1, WDR27, KIAA1614, MXRA8, ADCY2, ZNF843, MAD1L1, ADCY3, OTULINL, CLTCL1, ANKRD30BL, AHRR, CLEC3B, BCAT1, IHO1, STX2, SYNPO2L, FFAR2, ADGRE3, CSTPP1, EZR, ANKFN1, CLIC6, NAA40, TRIM26, CHSY1, TUBGCP2, GSC2, SMARCA5, VCAN, CRELD2, LCE3E, FGF19, LPCAT1, ST3GAL3, NUMB, BCO2, KAZN, PRKCH, ARL4C, ALDH3B2, INSC, TRPC4, GSK3B, RGMA, ADAMTS16, PTGR1, PHAF1, OPRD1, RGPD8, COL9A1, BMP8A, GLYATL2, MGAT5B, PGBD5, ZNF304, SLC27A2, VSTM1, FAM120B, ST6GAL1, LYZL2, COX7A2, SLC12A5, NDUFA10, TMED5, RECK, COL4A1, LILRA4, MYADML2, AFAP1L1, CYP4V2, ASXL2, TLK2, GJB6, TMPRSS12, GSTT4, SLCO2B1, LASP1, DOCK7, ARNT2, KCNQ5, KLHDC8A, PDE10A, C17orf58, ARHGAP42, FAM184B, PRR36, CYYR1, DRAXIN, PLPPR1, TECTB, GDPD1, TM9SF2, KLHL29, POTEI, DPPA5, SLC25A42, CARMIL1, GREM1, AOAH, RYR1, EMP2, SLC22A2, CD82, RANBP6, PLAT, MAG, OR1J4, PTCH1, ZNF727, PEBP4, GALNTL6, PKD1L3, DAB2IP, LMO3, ALPL, FLVCR2, LCP1, TFAP2D, BCAN, APBA2, SMTNL2, PRR12, CDK18, BICD1, LAMA2, HRNR, MLYCD, AKAP13, TBC1D3H, RASA4B, PWP1, SLC12A7, MSI2, PTPN20, PTPRF, ATG5, KCNQ1, COL21A1, MIPEP, EPC1, SMAD1, RBM19, MTRES1, HTRA1, NPEPL1, OR11G2, MPV17L, NCAM2, TULP4, TANC2, DEFB104B, CYFIP2, GAB1, B3GNT3, MORN1, ADAMTS7, TNNC2, ELF2, DCDC1, TRPM1, PRDM15, PLB1, TRPC3, ZNF26, SAMD11, ZNF544, FAM50B, TMEM45B, PCDHB12, TBC1D16, CREM, NTN1, NAT16, SMIM3, MORF4L1, NOVA2, MRC1, RPTOR, TUSC1, ZDHHC4, SORCS2, DTX1, PCNX4, WTIP, MATK, PRSS48, ABR, TAS1R2, CSNK1A1L, DPP6, MEGF8, MOG, BFSP2, NKX2-8, TTC24, RIPOR2, SMYD3, HGF, ZNF77, PDZD2, PSD3, OSBPL1A, NBAS, DSCAM, ADCK2, LGALS8, RCAN1, ZCCHC24, CFI, ZMYND15, ITGB8, MYL3, MLLT1, OR9K2, MTERF1, DST, MTLN, SP140, RNGTT, PDE1C, KIF26B, ATXN1, CDH23, SLC2A13, COPS4, CFAP46, PCSK2, HLCS, KDM4C, PCDHB7, ARHGAP28, STARD13, PON1, ACE, GOSR1, PKD2L1, SLC25A21, ITCH, MYO16, LRRC37A3, PLPPR5, CHGA, EP400, NDUFAF1, TGFBR3, DEFA1B, PAPLN, PNOC, FANCG, PTP4A1, SAXO1, MSRA, FAM53A, ZFAND2A, DMAC2L, IGSF10, SETD1A, RUNX2, TPPP, B4GALNT4, RHOD, LPIN1, SHISA2, OXTR, GPIHBP1, FRMD3, PAX5, ALOX5AP, SH2D6, SKAP2, KLF15, NEK5, TBX5, TPSD1, XYLT1, MYO1G, AP2A2, ZFP57, PXDNL, MACROD2, MAPKAPK2, SBK3, PENK, SLFN12L, CDC42BPA, MIER2, TMEM51, ALDH4A1, KCNG2, C2, SPRED2, CPEB3, ABCC1, CRYBA2, ADAMTSL5, HPGD, NPNT, NFYC, CADPS, PCDH9, ABLIM3, PTPRE, DYRK4, COL25A1, PCDH15, AARS1, BBS9, SULT1C2, TCFL5, OR1N1, TMEM108, TPX2, DIP2C, PI16, NKX6-3, SIGLECL1, INPP4B, GLDC, DAD1, ADORA2B, PTPN14, NPFFR1, METTL9, ZDHHC23, DDX10, OR4S2, CAMK1D, CTSC, ADISSP, PRAG1, BMF, GSTM5, WWOX, TBX15, MC3R, TUBA3E, SFMBT1, SNX24, PNLIPRP1, MED16, SLC5A1, GRIK4, UGT2B15, CA10, CAP2, CIROZ, SPATA13, C6orf118, KCNH2, CAPRIN2, KCNIP4, TJP1, ECT2L, VDR, CDH11, RASA3, PCDHB2, TEX101, SLC67A1, BCL11B, KRABD3, CUEDC1, DNAH9, FCGR2A, SBF2, POLR3B, BAIAP2, BID, SRD5A2, ERRFI1, FGD3, PCBP3, ZNF697, ZNF518B, ZNF366, ADM2, TGFA, MAN2B1, TSPYL5, ASRGL1, PDILT, CUL2, SERPINB7, SLC25A25, SSBP3, AGPAT4, OR51A2, OR10T2, PPA2, CAPN2, PRUNE2, BRD1, MTUS1, DOCK10, ADAM33, AICDA, STRA6, PRTN3, NXN, ZFPM1, ARFIP1, SORCS1, SLC24A1, SKIDA1, CEP41, ERCC6L2, TMEM200C, GALNT7, PLD5, STPG2, STK32C, ATP9A, PDE4C, ZNF468, UBR4, MUCL3, SLC27A4, TMEM64, TAF1B, CHN1, NKD2, TRMT11, CNTN2, STMN2, SCART1, CDH2, CFAP251, RASL11B, ILDR1, RTF2, LGR6, EPHB1, OTP, MAST4, PLCB1, TMEM191B, PKD1L2, RESP18, TBC1D19, PIWIL1, AZGP1, IRAG2, FSCN2, PDE6B, NUDT12, OTOP1, EPHA10, KDM2A, KHDC1, RGS14, TIPE1, LCE1A, GDF7, CFHR5, LCE6A, SERPINA6, KCNC2, MUC4, ATF6, PAK4, ADARB2, SOSTDC1, PLEK, TOX, BTN3A2, ZNF678, ANKRD13A, KCNC1, FGFR2, HSD17B12, SLC27A6, ALDH1A2, CCDC80, SLC4A8, C10orf90, MMP25, MYH10, PRKD1, MYT1L, BRSK2, BCKDHB, ATP8B3, C8orf34, RNF169, HLA-DPA1, SOX17, HOPX, C11orf21, CACNG3, SAP30BP, RANBP9, OTOGL, RNF126, IRF2BPL, FAM174B, C13orf42, SBK2, NCKAP5, CBFB, REV3L, CHST1, GRB10, SERPINA4, PCDHB5, HPCAL1, PMAIP1, CD300LG, ROBO1, PAX3, QRFPR, MBTPS1, DNAJB13, BCAS1, ACACA, ADAP1, ATE1, FTCDNL1, MICB, LIMA1, HSD17B1, POMP, PIK3R5, ENOSF1, SLC39A10, GFUS, WIPI2, PKP1, NEK2, EXD3, KCNMB2, MYRF, RAMP1, SMOC2, CHST6, BEGAIN, MROH5, DENND6B, CHLSN, TGFBI, NEIL2, TAF13, HOXB9, AUTS2, GDAP2, RIMS4, SH3GL2, CDKN1A, PDXK, NOX4, SALL3, CYP2E1, SNPH, CTDP1, USP29, SYNC, BOD1L2, CPNE4, NTM, TESC, PTPRT, PDE4A, ZFYVE28, SH3BP4, ULK4, SLC6A15, SERPINB6, MCUB, ACOXL, SFRP2, OTX2, PCGF5, PYY, MTMR7, KCND2, GYS2, JPH3, RAB6B, ANO9, CYP27A1, POU1F1, LCE3C, SLC39A11, PRKG1, PDE9A, FOXN3, RAB11FIP2, GPR26, STAU2, TACSTD2, TRIM15, FKBP5, LARGE1, PKP3, TMEM95, DNAH7, DNPH1, PWWP2B, SLC1A3, CATSPER4, SMIM17, ENPP6, XKR7, ADAMTS14, HEPACAM2, ADGRB1, CAB39, PRLH, TIMP2, SPECC1, MS4A6E, ESYT2, TARDBP, SST, TMEM266, ARPC5L, PIGZ, NME8, BAHCC1, SLC16A3, PIWIL3, TMEM269, TRIM36, ROCK2, PPP1R3A, LAIR2, MMADHC, SLC1A4, TSPAN4, SCN9A, GRIP2, PPIH, WNT6, PIP5K1A, ZNF701, IRX4, SNRPF, TEAD1, TNPO2, KLF5, SH3PXD2A, NANOG, GJA3, DOCK9, ZDHHC14, CFAP161, PAK5, AIRE, PLA2G2C, ZNF880, KIF5B, XKR6, CES1, SERINC5, NOTCH1, ZNF506, GUCA1A, GNB5, BRINP3, FBRS, TPD52L1, OR2V2, CREB5, PTPRD, SLC37A2, LRRC72, SHISA7, BRD7, TNKS2, CIAO3, NKAIN3, RFPL2, CMTM8, SPACA3, LRCH1, PIEZO2, KCNS2, CSMD1, OLFM1, SOCS3, PRAMEF5, HS3ST5, SNX18, SNTG2, GPR65, CAPN8, ELL, SLC44A2, PACRG, FAM222A, SPMIP2, HAPLN1, ZDHHC11, PTPRN2, SUMF1, EYA4, RNF180, FOXO1, CLIP2, ETV5, CPA2, FSTL3, MUC2, ZNF12, TBCD, PDLIM3, CEACAM21, GPR6, MKLN1, ZNF845, ECHDC3, IFNGR2, CCDC175, HYDIN, NSUN4, MN1, MELTF, TUB, NPAS2, ATP2C2, ISOC2, STK4, GRIK3, ANO4, CLCN7, SYCE3, CECR2, TDRD5, RGCC, KLHL40, EFHB, CDH18, SLC8A3, CWF19L1, KRTAP9-9, ZBTB7C, HSD17B11, CELF4, ADTRP, MCIDAS, PACSIN1, TRIM66, VSTM5, STX8, CAMTA1, COL11A2, PRKG2, BMPER, TBC1D22A, SYT1, CCDC178, RNF145, CBFA2T3, LOXL2, INAVA, C2CD2L, C16orf46, KCNB2, CA7, MICAL2, POU2F1, NR5A2, CDKAL1, MACF1, UCMA, TYW1B, FIG4, TEC, ESR1, KBTBD11, LRRK1, POTEJ, COL6A1, RASSF9, SLC15A2, NLRP1, CPLX2, MAJIN, RARA, C10orf71, PRB4, ASB13, CDH6, MYO1E, SLC9D1, THNSL2, DNAH6, BAAT, FCGR2C, ASB10, TRIM14, CFTR, ADGRA3, BFSP1, ALK, TAFA5, GADL1, UBE3B, ATXN2L, CYP7B1, CCDC185, PIP5K1B, CHI3L1, SEMA6D, IQCE, ISM1, PRG2, NXPH1, ZNF610, PTH1R, CACNA1D, MAGI2, USF3, SLC7A8, STPG1, ALDH7A1, LMF1, FBXO17, CACNA1C, ATCAY, ERC2, PRB1, C5orf63, ADGRL3, ANKRD2, GATA4, SERPINE2, AGBL1, ABTB2, RAP1GAP2, PXDN, RADIL, ALDH1A1, MYO1D, ZNF224, FNDC1, PLEKHB2, USP36, MYORG, PRX, APOL4, OR2T34, ICAM5, THEMIS, COX4I2, DNM3, ESYT3, SMAD3, INPP5A, GPR35, UBAP2L, NSMCE2, PLXNC1, USP2, SMAD2, HK2, L1TD1, C3, TPO, APOB, PLA2G4A, PPP4R2, MYF5, CAMP, VAMP2, PAFAH2, RYR3, PPP2R2C, SLC11A1, CALN1, ST6GALNAC1, OR2A14, SLC12A8, MAP3K7CL, DYNC2H1, FXN, CYSTM1, PHF24, ERICH1, PFKP, MRPL58, SPATC1L, TANC1, FDPS, FABP3, ARHGEF4, ENPP2, TRIM31, KASH5, JAKMIP1, AK4, ABO, BTBD2, ARGLU1, SH3BP2, LAMB1, RAD51B, NRXN3, HLA-DQB1, ENTPD7, PIGH, ODAD2, RSL1D1, SMURF1, CYLD, PHACTR3, IQGAP2, COIL, SKOR2, AP3M1, KCNF1, CFAP43, GNE, FAM171A1, CAMK2D, GALNT9, SLC52A3, IRX5, HDAC4, LCLAT1, CDH13, KNDC1, COLEC10, DOCK1, ZNF385D, IFI16, FZD1, KLHL31, PCSK9, CTXN3, SNED1, TCP11L1, CEP44, ANKRD10, UST, IBA57, SLC15A4, PM20D1, RARRES1, ME3, RIMS1, SCTR, FRZB, TET1, SNRPN, VPS26C, CX3CR1, IRF1, APBB2, GRIN2A, CFAP77, WNT5A, SPO11, AKAP7, L3MBTL3, SH2D4B, SLC9A3, MOS, SYNDIG1, SNTB1, IQSEC3, ICMT, CDK5RAP1, CTBP2, PNLIPRP2, PLAC9, GATM, DUSP3, MKRN2, NGF, RASA4, OR4K14, EML1, SFTPA1, SYNE1, TPM1, EBF3, MLXIP, IFNA14, SDK1, SHANK2, ARHGAP33, ZC2HC1A, ARHGAP5, GNG4, SPCS3, OR11H12, YAP1, SLC8A2, ENOX1, PLS1, MMP20, ART3, MTSS1, MYCBPAP, S100A10, INPP5B, ZNF831, TPGS1, RHOJ, AGBL4, KIFC3, UCP3, PCDHGA1, MRPL45, TNS1, ETS2, MGRN1, LDAH, CDK5RAP2, PRMT2, SRRM3, SLC25A37, LANCL2, TCF12, SLC12A1, PTPRR, OR5B21, PLAAT3, ANKRD55, FABP6, ZSCAN22, METTL5, MYLK, TNXB, ATP6V1B1, TMEM132D, SLC25A33, RGL1, YBX2, ARHGEF38, FBXW7, RIMS2, KCNJ9, ARFGEF2, DPP10, ZNF536, CHL1, ENDOD1, SPATA31D4, TSBP1, ZMAT4, FIGNL2, RERE, MAP10, RPUSD1, DAB1, CACNA2D3, PSD2, OAS2, MGARP, PTPN12, MROH1, DOC2B, D2HGDH, C1orf115, GREM2, ARHGAP21, GZMK, PRTG, DISP3, SCAND3, OLIG2, PKHD1L1, LRRC34, SLC10A1, COA6, MYOZ3, ADAMTSL3, SOX11, ATF2, SSBP4, SLC16A9, UBE2I, FTO, ATG101, SAXO6, AGMO, CDH17, ESPN, ALLC, NRXN1, MAST3, SLC2A9, TNIP2, AASDH, ARHGAP23, MCF2L, PCNX2, CDH22, MAFB, DNHD1, HBG2, SLIT2, RHPN1, YJU2, FRMD4A, RNLS, YPEL1, RPIA, IGF2R, LACRT, RELL1, TRPS1, TJP2, PNPLA8, AFAP1, NELFB, PTPRO, RPS6KB1, PER3, C1orf94, RBFOX3, TC2N, LYNX1, PPP3R1, NPAS3, PRSS23, AGPAT2, SPIDR, GRK4, NID1, CHST8, CHRNA4, CBX1, UBAP1L, HUNK, USP35, PCSK5, COTL1, NWD2, PSMA4, ASIC1, SIAH3, COL28A1, UTS2, RUVBL1, BMP5, AMPD2, SEMA3C, SLC29A3, PARP4, TLE2, LDLRAD4, PAWR, CRTC1, TAB2, INSL6, SERTM1, WDR70, ERAP1, SLC22A10, RIMBP2, DMRT1, RIMBP3, VIPR1, VDAC3, SLC26A5, OPCML, TTLL10, PEX2, KANSL1, ARHGEF10, PLD6
Column: mmc2.csv--symbol
Caption: Supplementary data 2

Paper: PMC9755025
